Source: Rummagene, which extracts columns of genes from supplementary tables. Genes are given as human symbols even where the study used another organism, and not in the table's order.

Genes (39): PDE1B, HES7, EPHA7, ITIH5, HTATIP2, FUCA2, ADORA2B, SPINK5, SLC40A1, MEDAG, PSG5, CASR, PLXNA2, SNX31, P3H3, TSPYL5, PENK, UAP1L1, LRRC17, RCN3, TAL1, DNAJA4, NRCAM, ARMCX5, CYP3A7-CYP3A51P, RASAL1, GSTM5, ADGRG2, ZNF532, INHBE, TINAGL1, ARL11, GSPT2, CXCL12, F2R, WNT7A, TWIST1, AMPH, CYYR1
Column: genes-14-02184.nxml--Gene
Caption: be overexpressed and 258 downregulated (Figure 5F). The top 20 genes are shown in **Table 1**  List of top 20 up- and down-regulated genes from RNA-seq analysisRASAL1SPINK5DNAJA4CASRRCN3CYP3A7-CYP3A51PPENKINHBEZNF532GSTM5ARMCX5EPHA7PSG5ARL11PLXNA2LRRC17PDE1BHES7WNT7ASNX31MEDAGCXCL12FUCA2HTATIP2TWIST1NRCAMTAL1TSPYL5ADORA2BITIH5AMPHTINAGL1GSPT2CYYR1F2RSLC40A1P3H3UAP1L1ADGRG2

Paper: PMC10743217
